Source: Rummagene, which extracts columns of genes from supplementary tables. Genes are given as human symbols even where the study used another organism, and not in the table's order.

Genes (349): ABCC3, ABCF1, ACOX2, ADAMTS4, ADGRB2, ADI1, ADIRF, AGPAT5, AGR2, ALPP, AMER1, ANP32B, AP1S3, ARAF, ARHGAP1, ARNT2, ATG4D, ATG5, ATMIN, ATOH8, ATPAF1, B4GALT3, BTG2, BZW2, C11orf58, C5AR1, C6orf89, C8orf33, CACNB2, CAP1, CAPN5, CARD14, CASP9, CBFA2T3, CCL5, CCN5, CCND1, CCNG1, CD68, CD83, CDC23, CDIP1, CDK4, CDKN1A, CEACAM1, CEBPA, CERS5, CHAC1, CHMP1B, CIRBP, CNOT6, CNOT7, COL1A1, CPNE1, CRIP2, CSF1R, CTDSP1, CTDSPL, CTSB, CXCL11, CYB5B, CYREN, CYRIB, CYSRT1, DCTN5, DDB2, DDX10, DDX60, DENND4B, DGAT1, DGUOK, DHRS13, DHRS2, DHX58, DIPK1A, DMBT1, DNAJB6, DTX3L, E2F3, EDN2, EFCAB14, EFR3B, EI24, EIF2S2, EIF4EBP2, ELAPOR1, ELOVL3, ENTPD2, ERG28, ERP29, ESRRA, EXOC3L4, F11R, FAM120AOS, FAM167A, FAM167B, FAM209A, FAM89B, FAXDC2, FBXO10, FGFRL1, FLOT2, FLYWCH1, FOXN2, FOXN3, FSTL3, FURIN, FZD10, GCH1, GDF15, GDPD5, GINS3, GLI1, GLIS2, GLRX5, GMFB, GNAO1, GNAZ, GNPNAT1, GPC1, GPD2, GRM4, GSN, GSTT2, H1-0, HES6, HIGD1A, HMBOX1, HMGCR, HMGCS1, HMGN2, HMGN4, HOXA9, HPCAL1, HS2ST1, HSPA1B, HTRA1, ID2, IER5L, IFI44, IFIT2, IFIT3, IGSF3, IL24, INHBB, ISG15, ISG20, ITGA6, JPH1, KCTD12, KHK, KLF4, KLHDC7B, KRT14, KRT17, LAMB2, LASP1, LCN15, LDHA, LFNG, LGR4, LMAN1, LMAN2L, LPAR5, LPCAT3, LPGAT1, LRRC40, LYPD3, MAGT1, MAMLD1, MAP2K1, MAP3K11, MCAM, MDM4, MED8, MET, METAP2, METTL1, MEX3C, MFN2, MIEF1, MIGA1, MOB4, MPP2, MPV17L2, MPZL2, MTA2, MTFP1, MTMR10, MTMR9, NAA50, NADK, NAGPA, NCBP2, NCF2, NDST1, NELFB, NEU1, NEURL1, NFYC, NINJ1, NKIRAS2, NR4A2, NUP210, OASL, OLFML1, ORAI3, PABIR2, PARP16, PDLIM7, PEF1, PHF6, PHYHIP, PLA2G15, PLAAT4, PLCD4, PLEKHA1, PLPBP, PMF1, PPIA, PPP1CA, PPP1R11, PPP1R3F, PPP3R1, PPP4R2, PPP6C, PREPL, PRR3, PRSS8, PRXL2B, PSD4, PTP4A2, PTPN18, PTPRU, PXDN, QDPR, RABGAP1, RARG, RC3H2, RDX, REEP1, REPS2, RHEBL1, RHOV, RIGI, RIMS3, RNASEL, RNF182, RNF38, RPIA, RPS29, RRAS, RSAD2, RTF2, RTL8B, RTP4, RUSF1, S100A8, S100P, S1PR2, SACK1A, SACM1L, SAR1A, SCGB3A2, SCMH1, SECTM1, SEMA4F, SENP2, SERPINB5, SESN1, SGPP1, SH3PXD2A, SHISAL1, SHKBP1, SIDT2, SIRT1, SLC22A4, SLC27A4, SLC35A4, SLC36A1, SLC39A10, SLC39A8, SLC44A2, SLC45A3, SLC46A1, SLC48A1, SLC6A9, SLC7A5, SLC9A8, SMPD1, SNX12, SOCS2, SPART, SPRYD4, SREBF2, ST6GAL1, STEAP4, STING1, SWAP70, TAB2, TARP, TAX1BP3, TBC1D13, TGFBR2, THBD, THEM6, TIGAR, TMA7, TMEM109, TMEM192, TMEM237, TNXB, TP53INP2, TPD52, TPM3, TRAF4, TRMT5, TRUB2, TSEN15, TSPAN14, TSPAN6, TTC19, TTC39C, UBE2D3, UBE2Q1, UBXN2B, UHMK1, UQCRB, USP9X, VAMP3, VNN2, VPS37B, WASF1, WDR83OS, WFIKKN1, WNT6, WSB2, XRN1, ZBTB47, ZC3HAV1, ZDHHC12, ZDHHC2, ZDHHC24, ZMYND11, ZNF395, ZNF580, ZNF831, ZNF862, ZNRF3
Column: EMBJ-35-2386-s001.docx-1-Gene_Symbol
Caption: also ranked within the top candidate hits with mitotic delays (Fig 1B and C, **Appendix Table S1**)  Appendix  Click here for additional data file

Genes (5): DLL1, NOTCH1, NUP210, PMF1, RABGAP1
Column: EMBJ-35-2386-s006.xlsx-Fig4a-mRNA_measured
Caption: Source Data for Figure 4  Click here for additional data file

Paper: PMC5109238
